Source: Rummagene, which extracts columns of genes from supplementary tables. Genes are given as human symbols even where the study used another organism, and not in the table's order.

Genes (9): MYOD1, KPNA5, ARHGEF4, KEAP1, RRP9, INHBE, CFP, THOC5, EGFL6
Column: mmc1.doc-6-Protein
Caption: Supporting Information A

Genes (9): GUCY1A2, SRSF6, UHRF2, RUNX1T1, SLC44A4, TBX22, MKRN3, CNTN4, KRT73
Column: mmc1.doc-7-Protein
Caption: Supporting Information A

Paper: PMC7094125
